Source: Rummagene, which extracts columns of genes from supplementary tables. Genes are given as human symbols even where the study used another organism, and not in the table's order.

Genes (27): AK1, C1D, CACNA1I, CACNA2D2, CARD16, CD28, CD38, DOCK4, EEF2, ENO2, FGFBP2, HDAC4, IGFBP3, IL11RA, KIF21B, LIM2, MCOLN2, NETO2, NLRP1, OPTN, PRSS23, PYCR1, SYNE1, SYNM, TBX21, TNFRSF1A, VPS37A
Column: NIHMS65741-supplement-2.pdf-1-symbol
Caption: immunodeficiency, autoimmune or inflammatory diseases, and no recent infection or vaccine exposure (Table 1; **Supplementary Table 1**)

Paper: PMC6485475
